Source: Rummagene, which extracts columns of genes from supplementary tables. Genes are given as human symbols even where the study used another organism, and not in the table's order.

Genes (10): CLPP, TWNK, GGPS1, HARS2, HSD17B4, PEX6, LARS2, ERAL1, RMND1, TFAM
Column: genes-11-01060.nxml--Gene_Locus

Paper: PMC7564844
